Paper: PMC5993681
Gene lists read by software from the paper's tables and supplementary files (Rummagene). Names were converted to human gene symbols, whatever the organism studied; row order is not kept.

Column: mmc4.xlsx-Tabelle1-Metacore_analysis_of_SRF_binding_targets
Caption: microarray data, while most of the upregulated genes were found to be transcriptional activators (**Table S3**)  Table S3. SRF Metacore AnalysisThis table provides a list of all the known SRF target genes and indicates all the genes among those up- or downregulated by LPA at different time points after exposure of the NPCs to LPA. It also provides information about the mode of action and the function of the genes. The data shown give supplemental information to the SRF metacore analysis discussed in the main text
Genes (411): DNAJB1 KIAA0319L SMARCAL1 PKP2 ZYX GBP2 RND3 ACTG2 TGFB2 NDUFS5 SORBS1 LCP2 R3HCC1 CD48 ALG10B CORO1A PIWIL1 CCL8 ACTA1 CPVL PTGER4 PDCL3 GCKR ACTC1 GTF2F1 PTCH1 HOXB5 THBS1 CD3E LATS1 ZNF644 BABAM1 CELF2 NPPB MYH4 IL4 JUNB ELK1 KCNMB1 ITGB1BP2 MAT1A DMD CCN1 CCDC174 SLC9A1 NCOA7 MYH7 DYRK4 IGF1 TCF7 GLIPR1 TTLL5 MYL4 IER2 LMO3 TUBB4B CRK MYLK ZNF493 PAM16 TMEM184C SND1 SEPHS2 COL1A2 FLNC JMJD1C TPM1 HDAC5 HTRA1 SP1 MYH13 GADD45G VIL1 FGFR3 FAM32A ECH1 MRGPRF ADGRE1 EEF1B2 RPL10 BBS7 B4GALNT1 PFN1 GIN1 WDR1 ANXA10 ELF3 UBXN10 MRRF TRAPPC2B ITFG2 SERPINB12 KAT5 RNF5 FGF10 EDN1 ENAH PDLIM5 ACTR3 PDGFRA ARHGDIG RING1 ALPK2 ACTN1 GTF2H5 LPP BPTF ERRFI1 FOSL1 CD248 MYH15 NPAS4 INTS9 DMPK HES6 PLAC8 APOD HSPB7 MTRF1 INPP5B ABRA CTNNBIP1 MYOCD MYO1E TBC1D10B LRRC10 CYP2B6 INS KRR1 ACTA2 BOK TFAP2B SPATA19 MTMR6 E2F5 MYH11 MIDEAS PAWR IRF8 RAI2 ITGA5 TAGLN ACAA2 ELF5 PLEKHG2 TXNIP SBDS GATA4 RBM23 PTHLH MCL1 PMP22 TRIP6 ZNF331 GRK5 ACTB MICU2 TUFT1 ASB5 ACOT9 SCAP VAV3 LMOD1 ITGA1 VPS45 DUSP2 MYH14 SACK1F DUSP6 FCMR DTNA EIF2B2 OR10A5 KLF6 RAB11B TET1 ZNF408 IGF2 MEIS1 CYLD FXN MYOD1 CAP1 SNAI1 MYH6 VCL MAP4K4 NR4A2 MAPKBP1 TNNC1 RPL24 POU2AF1 FHL1 IL2RA HOXB7 DSTN UBE2S FSCN1 KLHL20 CFTR GRK6 DICER1 AARSD1 KLHDC9 BMP10 NEMP1 MAP2K6 MED19 CALD1 SERPINH1 ADM FLNA PLN SDC4 NPPA CCDC80 SF3B6 SPNS3 MYH9 EGR1 MYL3 SMN1 GABPB2 CACNA1E GABARAPL2 LY9 IL17RB RRAD AKAP12 ATF3 SHKBP1 RIMKLA ELL2 MOB3C ING4 HNF1B EPB42 NFYB TJP1 CKM FIBIN TRMT10A SLC8A1 OR8D4 OAS2 IRAG1 HEY2 EGR3 DES ATP2A2 MYH2 RPL32 ARHGDIB GBP1 DLD CDH20 HIPK1 TLE4 OR2B3 SMYD1 PTGS2 OFD1 ZFP36 OR10T2 HOXC6 PMCH SMTN PCNP PTMS FILIP1L GPC4 TBP FOXJ3 FOS IRF3 CSRP1 PHYHIP LSP1 ACTG1 TGM1 CDH11 MYH10 NUMB TRIM4 MYH3 MCAM COG3 AQR ZC3H12A TAF12 KRT17 APOE CLHC1 GPR183 EMP1 TYW2 GOLPH3L SLITRK3 SREBF2 EGR2 TRPC6 P2RX1 GALNT3 BDKRB1 SLC2A1 NFATC4 FOSB SLC15A2 MYH8 NLRP1 OR14J1 ITM2B PDLIM2 MYL2 PTER M6PR ESR2 TAF1 CASP1 CASQ1 LMCD1 ARC BIN1 CTSA TPM2 MTIF3 DLGAP5 UROD NR1H2 ICAM1 CPT1B PTGES3L-AARSD1 SMAD3 CCN2 BICC1 CRISP2 DNAL4 TRAPPC2 ELL SLC40A1 ZSWIM4 CYB5A TSPAN13 IMPACT CA3 CNN2 SVIL RAF1 LCMT2 CCNB1IP1 TGFB1I1 NLGN2 LDB2 ETV1 UBALD1 IPO4 WWTR1 CFL2 BARX2 PURB RCAN1 PPARG TAGAP MGAT4C TAF5 REC8 ITGB1 OR8B8 BGN CASQ2 MYH1 NRP1 KAT6B RASAL3 ULBP1 SNAPC1 SDC2 STX12 IQGAP2 TRAF4 ZNF548 GPATCH4 TLN1 AOC3 KCNK1 NR4A1 HSPG2 GTF2F2 PARN RSU1 LEF1 FHL2 PURA PFKFB3 BCL2 ROGDI CFL1 LCP1 CNN1 SNX2 AVPI1 COL1A1 MYL9 ZNF701 MRPS23 SMN2 NKX2-5 GDNF PIGF HSPA1B CAPZA3

Column: mmc3.xlsx-Tabelle1-Unnamed_2
Caption: bias in affected cellular components between the up- and downregulated genes (Tables S1 and **S2**)  Table S2. Genes Present in Top GO ClustersThis table lists all the genes that were up- or downregulated in the presence of LPA (>2-fold) and that were found enriched in the GO terms belonging to clusters 1–6 of the up- and downregulated genes, respectively. The table depicts the gene name, gene symbol, Entrez Gene ID, fold change, and p value of the genes and therefore provides additional information related to Figure 4
Genes (155): DTNA KDR KIFC3 NOX4 ADAM9 DPP4 RASGRP2 ITGA3 AMOTL2 FLNA CALD1 FRMD6 PVR ITGA2 ENG SHISA9 IL31RA PDZD2 TGM2 CADPS2 GRIN2A PLXNA3 WNK4 C2CD4B FHL3 SH3PXD2A ACTN3 PLAU CAPN2 TES HAVCR2 SH2D5 BAIAP2 RRAS FERMT1 AQP7 PCDH9 S100A11 CLDN1 KRT18 ITGAV ILK GRIA2 ALCAM BCAR1 CSRP1 ZNF185 ICAM1 YBX3 PPP1R13L CLDN4 TGFB1I1 STX3 SORBS2 CD44 VAMP5 SDC4 ARHGAP31 FHL2 CTTN AFAP1L1 RND3 TLN1 ANXA5 OXTR DACT1 GRIA3 CAMK2D PTPRU RHOB FZD5 FLT1 ACTN1 ANXA1 PFKP SPTBN1 PHACTR1 PDLIM7 ESAM CAV3 AKAP12 KIRREL1 LPP FLNB CAV1 USP53 CLIC1 AJAP1 MPRIP GAP43 ITGA5 ANXA2 GRIN2B DNMBP PDLIM1 NRAP FLRT2 AQP3 CNN1 FLNC GJA1 ASAP1 MYH9 SCARF2 KCNJ2 DLC1 PFN1 AHNAK AJUBA NECTIN3 ACHE CDC42EP1 ARHGAP18 PLAUR FRMD4A MICALL1 TPM4 PTPRN CAV2 CLDN23 NEDD9 ITGA1 LIMS1 PXN CADPS HMGA1 VASP EPS8 ITGB1 CLDN6 EZR SYT5 NIBAN2 EHD4 OLFM1 ATP1A1 NDRG1 CGNL1 SAMD4A SRPX2 ITK IQGAP1 SMAGP TNC ANO7 FBLIM1 COL17A1 B2M TAGLN2 NETO1 GRIA1 NF2 PPFIBP1 EPHA2 ZYX

Column: mmc3.xlsx-Tabelle1-Unnamed_8
Genes (522): NRG1 MFAP3L XBP1 SSH1 SLC1A5 SLC7A5 RIPK4 MICALL1 GPR158 TM4SF18 PDGFB JPH1 PLAU SERPINE1 RGS9 PTPRN DDX21 ANO7 MYO5B EXOC3L2 FERMT1 THBS1 FGD5 FURIN PIEZO1 PFKP ITGA1 PEAR1 FBLIM1 CALD1 LAMC2 ACTN1 FUT1 NR0B1 AGTR1 DCBLD2 SPTBN5 SEC14L2 NTRK3 CYSTM1 SMCO2 LY6K GNG12 FILIP1L PEX5L SRPX2 TNFRSF10D RELL2 FLNA HMGA1 RAMP2 NEDD4 B2M GRPR PPP1R15A PIK3CD CLDN4 CAV3 ECSCR GPC1 GLIPR2 SLC25A43 ESAM TNFAIP2 LSP1 IRS1 ITGB1 APCDD1L TNFRSF12A SLC39A14 GLIPR1 PHEX PLXNA4 NGEF BMP2 CD8A CLEC1A ITGAV ZBTB42 CAPN2 ARRDC2 AMOTL2 LPCAT2 CHST7 SH2D5 HBEGF SFXN3 STAC UNC5D SYNJ2 NPFFR2 AQP7 GNG11 GRIA2 NALCN TNFRSF10A CLDN23 ITGA2 IL32 RUNX1 S100A6 STK10 MTCL1 FLRT2 LCAT TNC GALNT18 ARHGDIB CPNE7 DAPK3 VAMP5 LRATD2 MTHFD1L DSEL FN1 S100A10 RPS6KA2 ELF4 CORO2B RARG CARD11 GALNT17 GAB3 PLPP2 CAVIN1 CD248 OSBPL3 AQP3 ITGA3 ABCA1 PLCB1 PLXNA3 KIF17 PTPRB TNFRSF1A ANGPT2 SLC16A3 SMAGP CPT1A PTPRE CDC42EP3 PLXND1 VASP IL3RA NETO1 SGCD ADGRL4 ADAM12 SYT5 TMEM132D TRAF6 TRPM6 TES KCNK3 KCND3 RGS5 DTNA APOA1 CADPS MICAL3 RASL10A GEM FOS OXTR TIE1 COL17A1 FAM110C ORAI1 LIMS1 PPFIBP1 EGF TM4SF1 ADTRP AJAP1 ENG SORBS2 SPINT1 PHLDA2 TNFSF15 IER3 RNF217 SLC7A1 TACC1 KCNF1 CDC42EP2 BCAR1 ITGA5 TLR4 SLC22A4 ENPP1 ADRA1B ADORA1 CD274 PDE4D AHNAK CNGA3 COL6A2 ANXA2 SLC2A3 SLC2A6 CNTN3 BIRC3 FLNC PRKACB TGM2 GPR39 PIM1 CSMD2 PCDHGC5 SGMS2 NDRG1 ADGRG6 CD44 AXL IL31RA SLC12A4 SMOC2 B3GNT4 EZR IL4R TNFRSF9 DIRAS2 MAMDC2 TMEM87B VSTM1 ADRA2A PLAUR GAS2 TAC1 IGF1R NOX4 HERPUD1 DRD5 RAMP1 CADPS2 S100A16 LDLRAD4 IRAK1 SCARF2 EEF1A2 KCNMA1 ANO4 RAB20 MYO16 NT5E CALCRL CCDC70 MAN2A1 TMEM217 KRT18 ASAP1 RASGRP2 FZD5 RHBDF2 PFN1 TMEM233 LOXL2 ACP5 SLC44A3 SPACA6 NDFIP2 SLC7A11 IL1RAP EPHX4 STC1 FLT1 TMEM71 NIPAL4 SDC4 GOLGA7B MET RHOB SRPX EHD4 SYPL2 NRP2 PLA2G4C PRICKLE1 P2RX5 RHOC DLC1 CDH19 GRAMD2B FAM241A TMEM154 IL6R MAN1A1 EMP3 KDR FAT3 ADAMTS1 ARHGAP27 PTPRU LY96 SLC35F2 WNT2 PCDH9 F2RL2 ENDOD1 TPM1 CLIC5 HAVCR2 APBA1 SLC35G2 FXYD5 ULBP1 CD40 KCNJ6 CAVIN3 RAB11FIP1 ILK CYB5R2 STEAP3 LRFN5 AJUBA THBD YRDC NTRK2 ARHGAP45 KIFC3 C2CD4B ABI3 GALNT9 SPTBN1 ATP8B1 NF2 XKR4 CHST13 BAIAP2 AKAP12 CD68 GRIN2A ALCAM RRP12 PDGFA PMAIP1 IRF7 PTGFR ELAPOR1 NIBAN1 EHD2 ULBP2 RGS4 SHC1 CAV2 LMNA ARFGEF3 DKK1 SERPINB9 CAV1 SYNE1 ATP1A4 OGFRL1 SHB RAB31 PCDH20 TGFA ADRA1D NIBAN2 VEGFA ZYX RASGRF2 SLC44A5 PGGHG SLC24A3 MYH9 ARHGDIA CD93 LRRN3 IL1R1 KIRREL1 RAI14 FOSL1 STX3 SNX25 SEL1L3 HACD1 TPM4 KCNJ2 IFI16 ACSL4 NRCAM LPP ATP1A1 EMP1 CSRNP1 FRMD5 MYOF ITPRIP ANXA3 TGFB1 TLN1 ANXA5 SEC24D ZNF185 PCSK5 AFAP1L1 MIMS2 LYPD1 RAP1GAP2 FLNB TAX1BP3 EBI3 SLC35F1 ILDR2 RRAS FGF1 NGFR TNMD ACSL5 IQGAP1 FRMD6 FA2H RFTN1 CCN2 SCARF1 OCIAD2 RIN1 PLP2 KCNG1 MRGPRX4 SLC12A2 NRK TRIB3 NEDD9 WNK4 PAWR KLF5 AP1S2 FRMD3 REP15 OPTN TMEM120B SLC38A10 SNTG1 CH25H PTPRH PXN CLDN6 SHISA2 ABCB1 CALCR STAT3 DCSTAMP CLIC1 AREG MLKL GAP43 CDCP1 ACHE CLDN1 RNF152 TMEM158 SHISA9 CAMK2D CSF1 ITK SLC35F6 FBN2 EPHA2 PVR F2RL1 LLGL2 LAMP3 BDNF DOCK5 NTNG1 MAP3K5 BOK TMEM215 SPRED3 CDC42EP1 ACTG2 NPY2R ARSJ NAV3 GRIA3 ADAM9 CTTN ARHGAP10 MTFP1 PITPNM2 DRD4 CHPF RAB3B SLC2A14 COMTD1 CHSY3 TAPBP PPP2R2B IL6ST IL7R HRG ANXA1 PAPPA PAQR5 RND3 RELT MALT1 GRIN2B ATP10A ICAM1 SELL MCTP1 CCR7 FADS3 PMEPA1 GJA1 STAMBPL1 TFPI GRIA1 DPP4 SLN CD47 SCN9A TRAM2 EPS8 NECTIN3 CFLAR LRRC38 PLOD3 CDH6

Column: mmc3.xlsx-Tabelle1-Unnamed_14
Genes (30): NOX4 FLNA ACTN1 ACTA1 FLNC FBLIM1 MYL4 FLNB TPM3 ACTN3 OBSCN SYNE1 SPTBN1 ILK FHL3 SORBS2 MYL12B MYH9 ANKRD1 PXN TPM4 HABP4 CAV3 MYL9 JPH1 PDLIM7 FHL2 MYL12A TPM1 ZYX

Column: mmc3.xlsx-Tabelle1-Unnamed_20
Genes (337): CAMK2D WNT2B ATP1A1 VGF TAX1BP3 SERPINE1 PDGFA PRKAG2 GPC1 MAMDC2 TFPI SPX PPP1R13L SYPL2 CAV1 BAIAP2 HBEGF APLN RFTN1 SEC24D COL18A1 DPP4 S100A11 S100A10 GDF6 ENPP1 MMP7 SDC4 CREB5 CAPN2 ARHGDIB RELT LIF PMM2 PLAU GNG12 LAMB1 LYPD1 GLIPR1 IL4R SPP1 GAL AREG CRH CTTN FURIN ACTG2 KIFC3 LAMC2 CALB1 PFN1 RELL2 LOXL2 ADAMTSL3 FGF1 LSP1 IGFBP6 SMOC2 KDR THRB ADAMTS5 TGFA CD248 NDRG1 TNFRSF9 RAB11FIP1 CDH6 ACTN1 RRAS PHLDA1 CCL2 CD47 GRIA3 MYH11 PLP2 MAN1A1 RAB31 SLC7A5 ANXA5 TNFSF15 IL1A GLIPR2 PLCB1 CPNE7 MYH9 GREM1 SPTBN5 STC1 ANXA2 IL12A CRLF1 AP1S2 TNFRSF1A BMP6 ITGA3 APBA1 FLNA ADAMTS3 PZP GRIN2A TIMP1 COL19A1 SERPINB8 SPINT1 SEC14L2 CYSTM1 DKK3 CARD11 CCN1 SMS MMP1 IL7R FNDC1 TPM4 STK10 TNFAIP3 THBS2 ADGRL4 ESM1 EHD2 ALCAM ITGAV HAVCR2 RAB3B SH3BGRL3 OTOGL GRIA1 ARHGDIA THBD ALKAL2 S100A16 B2M CLIC1 SEMA3A FBN2 METRNL PTPRN ANGPTL4 ENG CXCL2 COL12A1 F2RL2 AXL NGFR PDZD2 MTHFD2 PCSK5 ANXA1 PCDHGC5 TAGLN2 CAV3 VEGFA WNT2 GRIA2 EPS8 ARSJ NRG1 LAMP3 NETO1 HABP4 NIBAN1 IL6R CALCA EHD4 KCNMA1 OLFML2B SCARF1 MATN3 COL6A2 MMP10 CSF1 ADAM12 PADI2 FIBIN ECM1 ANXA3 SLC1A5 COL17A1 CRHBP NPPB ABCB1 FBP1 ACSL4 TNC MET CXCL14 MYL12A CCN2 RND3 A2M MYOF ELAPOR1 KRT18 OLFM1 DKK1 IL11 RAMP1 GDNF PTHLH ARSI TPM3 IQGAP1 CAV2 EGF TUBB6 CD274 BCL3 ALDH1A3 EZR C6orf58 TGFB1 MSMP NRP2 EMILIN2 P3H2 ULBP2 NIBAN2 FLNB SLC12A2 CALCR LY6K KIRREL1 TNFAIP2 PLAUR COL24A1 RAB20 PVR ENDOD1 APOA1 RIPOR1 MMP9 CLCF1 CXCL3 VAMP5 HRG RHOB NEDD4 GDF15 MAN2A1 GJA1 BMP4 TGM2 ARRDC2 ESAM IL17B ADAMTS1 CXCL1 S100A6 EDN1 ITGB1 CD44 SRPX2 SYT5 FN1 LY96 COL27A1 STX3 CADPS2 ACP5 SLC2A3 CCDC70 AHNAK ADAM9 ITGA5 TIMP3 DKK2 JADE2 LAMC1 QPCT CADPS ACTN3 ITGA1 MTCL1 IL6ST ADAMTS16 TUBA1C IL1R1 MYO5B CD40 SERPINB9 THBS1 ORAI1 PDGFB SPTBN1 LCAT CD93 TLN1 CSRP1 ICAM1 CD8A ADM2 PAPPA LOX FLRT2 CXCL8 FAM184A MYL12B AMOTL2 SCG2 COL5A3 MTMR11 COL8A1 PCK2 ARFGEF3 NRCAM IL1RAP FZD5 IL32 SMAGP AEBP1 NT5E ACTA1 PRKACB STC2 VASP PLOD3 FLT1 CDCP1 INHBA BDNF OPTN ACHE LEFTY2 CLIC5 EBI3 BMP2 ANGPT2 RHOC VSTM1 PTGFR MMP19 SLC35F6 PFKP ABCA1 SERPINA3 TAC1 TFPI2

Column: mmc3.xlsx-Tabelle1-Unnamed_26
Genes (57): DLC1 EZR ITGAV S100A6 TRPM6 BAIAP2 SLC39A14 TPM1 BCAR1 PXN SH3BGRL3 PDLIM7 SORBS2 DRD5 ITGA3 ADORA1 EPS8 DPP4 PIEZO1 KIRREL1 ATP8B1 FERMT1 SSH1 ACTN1 ACTA1 CNGA3 STX3 CTTN NEDD9 VASP RGS9 EPHA2 NF2 SNTG1 ACTG2 SHISA9 TLN1 ABI3 ARHGAP31 PLXND1 RASGRP2 S100A11 AJUBA TNFRSF12A SPTBN5 IQGAP1 ANXA2 NRG1 ILK ITGB1 SPTBN1 GAP43 FGD5 MYH9 PLAUR ITGA5 GRIA1

Column: mmc3.xlsx-Tabelle1-Unnamed_32
Genes (81): PLXND1 CFLAR GNG11 PDE4D RGS9 NTRK3 ATP1A1 ADRA2A PEX5L KCNJ2 CLIC5 GJA1 NOX4 TAPBP STX3 ENG GRIN2B MAP3K5 CTTN KCNMA1 KCND3 MYH9 ITGA1 IGF1R GNG12 ITGAV SHISA9 SGCD CD44 NRP2 LY96 IL6R IL4R CAMK2D PIK3CD GRIA3 KCNG1 ITGB1 KCNF1 BMP2 EPS8 FLT1 TNFRSF1A ITGA2 VAMP5 KCNJ6 CAV3 IRS1 TRAF6 CAPRIN2 PLXNA4 AP1S2 ITGA3 CD40 SHC1 TLR4 RAMP1 SCN9A IRAK1 ALCAM SEC24D CLIC1 VDR ITGA5 EGF SNTG1 PTPRB ATP1A4 CD8A CARD11 PLXNA3 GRIA2 GRIA1 IL6ST RAMP2 HERPUD1 CNGA3 GRIN2A CAV1 B2M NTRK2

Column: mmc3.xlsx-Tabelle1-Unnamed_38
Genes (135): ADGRG1 LRRK2 DCX FZD9 CEP162 NRTN KLHL14 KLHL24 SYNPR CFAP43 CNTN4 STAR PKD2L1 GPER1 PTCH1 ARHGEF6 CPNE5 GCHFR AIF1L MNS1 LRRC7 MPP1 GRM1 OPRK1 ASTN1 ABAT CNP SLC1A3 GRM3 RSPH1 CRB1 KCNIP1 SLC6A1 CA4 NDRG2 GHRH GRM2 CAMK2N1 PACSIN1 ASCL1 DNAH6 AMPH MEGF10 NHS CCDC40 ODAD2 BBOF1 FGD3 CIT FGF13 ATP1A2 ANKS1B SPAG6 GLUL CADM2 UNC13C KCNJ11 CFAP77 SORCS3 NTNG2 CFAP221 GDPD2 KCNC1 PCDH8 TENM1 CFAP52 TNFRSF1B NME5 KCNK2 DNAH9 ENKUR CAMK1G GPM6A IFT70A ODAD3 NRXN1 WNT7A DNAH10 SYT12 KCNB1 CFAP206 SPINK2 ODAD1 NLGN1 EPHB3 REEP6 FGD4 TEKT2 DYNLRB2 MBP SNCAIP RLBP1 ATP6V1G2 GRIK3 MACIR CFAP70 PFKM KCNAB2 EPHA4 MYO15A ANG RGMA RDH5 DLGAP2 DRC9 DMTN MTTP MAGI2 TENM2 RSPH4A SLC25A27 TSPOAP1 KCNN3 APOD KCNN1 HTR1F SLC8A3 PVALB FAM107A KCNJ10 SCN1A DDC TMEM107 SLC1A2 ANK3 PRKN ANO2 CTNND2 MYLK KIZ FABP7 SPATA7 SPEF1 KCNA2 CC2D2A

Column: mmc3.xlsx-Tabelle1-Unnamed_44
Genes (353): GRM2 EPHA4 FGF10 PLPP3 HSD17B6 GJC3 FRRS1 CNTN4 PRIMA1 NHS TMEM232 EPB41L4B PFKM SLC7A8 CRB1 B3GALT2 CDC42EP4 TMEM150C PXMP4 KCNC1 COX8C NTN4 TMEM35A S1PR1 CA11 RNF175 RHBDL3 TNFSF10 TENM1 LRTOMT GRIK3 GPR37L1 SMPX WNT7A NAALAD2 SLC15A3 MBP ST6GALNAC5 SLC38A8 SLITRK1 GPM6A GDPD2 CACNA1E ANOS1 SMIM10 PACSIN1 TYSND1 CA4 ERN2 KIRREL2 NRXN1 SORL1 PLA2G3 CNTN6 BST2 OLFM3 AGMO TGFBR3 NDST4 STON1-GTF2A1L SHISA3 RSAD2 LRRC7 SLC8A3 CLDND2 H4C1 EPHB3 RGS22 IGSF11 PLA2G4A SCN2B LIM2 SCN4B ZBTB16 HLA-DMB SLC2A12 SLC18B1 RGMA NKAIN2 BTBD17 HLA-DOA VMA22 KCNK2 AIF1L TRIL KCNAB2 HTR1F MEGF10 RHCE DISP3 IGDCC3 TENM2 LPAR4 CHST9 SULF1 MLC1 APOBR FAAH2 CDH20 XKRX HACD4 CD72 CAMK1G CREB3L4 SLC9A9 PRSS16 BCL2L14 KCNMB2 ANK3 WNT5A TMTC2 VEPH1 FZD7 CLDN19 CSGALNACT1 NKAIN4 TMEM107 MYH2 CBLN1 TNFRSF1B EFNB3 RASGRP1 ATP6V1G2 KIT GCHFR VSTM2A KCNIP1 SDK2 CYP26B1 ARMH4 KCNS3 COQ8A CLGN MICB KCNN3 GAL3ST1 RNF43 STOX1 SYNPR ITGB4 CD109 CDH3 TRDN SFRP2 MAOB GUCY1B1 KCNH7 C5 BMF LYPD3 TMEM132B GPER1 SLC47A1 SCD5 PCSK9 SLC46A3 MANSC1 SCN1A ENPP5 PLP1 ATP2A3 C10orf105 PEX11G STAR COL26A1 ATP4A ENPP2 SYT12 DNAH10 UGT2B7 EXTL1 TMT1A GALNT12 PKD2L1 RGS3 NDC80 TLE6 NLGN3 PCYT1B SELENBP1 KCNK10 PLIN4 RFTN2 TSPAN10 RNF144B SLC2A1 PRMT8 SLC27A2 EPHA3 KIZ CA14 KCNN1 KCNJ10 SLC16A10 FZD9 JAKMIP1 ACKR3 SLC1A2 H4C13 CCNB2 CYP26A1 SLCO6A1 NLGN1 DLL1 IGSF1 REEP1 TM7SF2 CD82 CLDN11 PCDH8 SNCAIP GRM3 CADM2 GRIK1 SEMA5A ATP1A2 PLXNA2 FGFR2 FABP7 ZFP14 AMPH RDH5 GLT8D2 UNC13C MAP2K3 DLGAP2 SLC1A3 UNC80 LDAF1 MAP7 C15orf62 ABHD4 LMTK1 MTTP VIPR2 WNT7B GRM1 ACACB ATP2C2 LRRTM3 FAT4 PRRT3 PLXNC1 SHISAL1 PIK3C2B LRRTM4 GM2A KCNB1 CA12 MRAP2 ANO3 TMEM114 NTNG2 NCAM1 DBH SPTLC3 SLC6A8 TSPAN18 ADGRG1 BDH1 ART5 GLCCI1 SLITRK3 CNP MPP1 GAS1 VSTM4 SORCS3 HLA-DQB1 SLC2A4 CMTM5 PCDH11Y CDON ANO2 FMO4 PATJ BCAS3 SFRP1 RND2 KCNJ13 ST6GALNAC3 LRRK2 MAGI2 NIPAL3 CIT GJB1 NPR3 TRPM3 CACNA1G PLPP7 SEMA5B LFNG FGF13 ABCC6 REEP6 HS3ST3B1 SLC6A1 PLCH1 LGR4 ABCA5 LGR5 LRIG1 PLEKHB1 GPR88 ADSS1 FREM1 DMTN LRRN1 OPRK1 SLC15A5 FAXDC2 CAMK2N1 ST6GAL2 SLITRK5 PCDH18 SHISAL2B KLHL14 MAPK10 SLC25A27 ABCA8 KISS1R KCNA5 KCNA2 MPP7 ASTN1 RNFT2 PBXIP1 AK9 RAB42 BFSP1 ANKS1B ITM2A NDRG2 TNFRSF14 MTUS1 ABHD1 CDH10 FRZB KCNJ11 CSPG5 TSPAN19 SLCO4C1 RAB33A VSNL1 TMEM266 ITGB5 NCALD CEP70 PTCH1 MYRFL ATP10B SYBU LDLRAD2

Column: mmc3.xlsx-Tabelle1-Unnamed_50
Genes (79): GRIK3 DLGAP2 GRM2 WNT7A KCNA5 LRRC7 MTTP CAMK2N1 BST2 SDK2 SLCO4C1 CADM2 FGFR2 AIF1L LRRTM4 PVALB DDC SNCAIP DMTN KCNJ11 GRM1 LRRTM3 PTCH1 KCNAB2 SLC2A1 CRB1 KCNK2 GRIK1 NHS ATP6V1G2 SORCS3 ANK3 CA11 PFKM KCNC1 LRRK2 KCNJ10 DLL1 PACSIN1 SLC16A10 PKD2L1 MAGI2 SLC8A3 NLGN3 TENM2 UNC13C GPM6A GRM3 ABCC6 CLDN19 GPER1 ANKS1B NLGN1 PCDH8 PATJ SLC1A2 PRIMA1 NRXN1 AMPH EPHA4 FZD9 KCNB1 MLC1 SYT12 TMEM114 SYNPR KCNA2 TSPOAP1 GHRH PRKN MEGF10 COL4A5 MAP7 CBLN1 CA4 SLC7A8 OPRK1 OLFM3 ATP1A2

Column: mmc3.xlsx-Tabelle1-Unnamed_56
Genes (33): NRTN CADM2 KLHL24 GLUL NTNG2 FGF13 KCNA2 DDC KCNB1 KCNAB2 GRM3 OPRK1 UNC13C MBP SLC1A2 GRIK3 KCNK2 GPER1 PTCH1 PACSIN1 GRM2 LRRK2 SLC6A1 GPM6A SCN1A TNFRSF1B CNTN4 GHRH ANK3 EPHA4 PVALB KCNJ11 NRXN1

Column: mmc3.xlsx-Tabelle1-Unnamed_62
Genes (32): TEKT2 CCDC40 NME5 SPEF1 DNAH10 ODAD3 CFAP221 PTCH1 DRC9 IFT70A MACIR PFKM MNS1 CFAP77 DYNLRB2 ODAD2 DNAH9 SPATA7 CC2D2A PKD2L1 ANO2 DNAH6 BBOF1 RSPH4A RSPH1 CEP162 CFAP70 SPAG6 ODAD1 ENKUR TMEM107 CFAP206

Column: mmc3.xlsx-Tabelle1-Unnamed_68
Genes (41): KCNA5 MPP7 KCNAB2 ERN2 PIK3C2B GJB1 ITGB5 GRM1 NCALD NLGN1 ANO2 ATP1A2 GM2A COX8C KCNJ11 KCNIP1 ATP6V1G2 KCNA2 HLA-DOA C5 KCNK2 CACNA1G KCNMB2 KCNB1 SPTLC3 GJC3 HLA-DMB HLA-DQB1 SCN4B TRIL ITGB4 SCN1A KCNC1 SCN2B OLFM3 TGFBR3 CACNA1E KCNN1 TRDN KCNS3 PKD2L1
